Gene lists read by software from the paper's tables and supplementary files (Rummagene). Names were converted to human gene symbols, whatever the organism studied; row order is not kept.

Genes (8): CETN2, PATJ, CLDN1, F11R, LMOD1, ITGA3, VCL, OCLN
Column: srep13024.nxml--Unnamed_0
Caption: full list of all significant GO terms. To validate the microarray results, ten genes (**Table 1**)  Differentially expressed genes selected for qPCR validation of microarray resultsUp-regulatedCLDN1F11RITGA3OCLNINADLDown-regulatedVCLCETN2LMOD1

Paper: PMC4532995
